Paper: PMC4493406
Gene lists read by software from the paper's tables and supplementary files (Rummagene). Names were converted to human gene symbols, whatever the organism studied; row order is not kept.

Column: Data_Sheet_2.XLSX-ESRRa-GENE
Caption: Click here for additional data file
Genes (403): ANAPC15 DLX2 NIBAN1 IPO4 RPE ODF2 DLL4 MRPS27 NDUFB9 RASL10B SECTM1 SURF2 GOT1 WAC TMEM250 FBXL6 ZNF688 CSNK2B SLC4A3 PIEZO1 DPF2 SLC35F2 SLC6A15 CMSS1 KIAA1586 CD44 HIKESHI BNIP2 MLKL MCRIP2 UCK2 FGD2 KMT2A MARS2 GPR107 TOP1MT SERPINB8 TMEM268 MCRIP1 GPT2 PTPRCAP ARHGAP10 KIF3B CYP2A6 S100P NADK2 RELA CCDC88B TMCO4 HBG1 FAM241A MRPL9 GPS2 PDCD2 ZNHIT2 FAU FAM204A POLR3C CSKMT TIMM10B CAPN15 ASNS MRPL21 WDR74 ZPR1 EIF3M PANX1 PIGO ATP5PO NDUFA9 SLC1A5 TBPL1 MRPL12 UBXN2B HOMER1 PPP1R15A PIBF1 MRPL48 DLX1 ATG2A HAAO FAM89B TUBE1 CEP164 CCDC137 ATG9A ZNF408 CYC1 RHOT2 METTL26 DNAJC12 ABCE1 EXOSC3 MYADM NOL12 ALG9 POLL TARS1 GRIN2D RNF113A PCDHB12 BRD4 ZNF768 CPNE7 PRDX5 SPATC1L TPGS1 NDUFV1 COPS5 TMEM33 UQCC3 SNX15 PAWR TOR1B RNF14 TUBGCP2 CDC42EP1 MTX3 VPS26B CA13 LMBRD1 LRFN4 ATPSCKMT SLITRK4 SIK3 TMEM129 PCNX3 VPS37C ABCA1 CLNS1A PBX2 FKBP2 STC2 PCSK7 BANF1 NUDT22 RGS19 ECSIT NCR2 ACSS3 MRPL11 EIF3K SLC1A3 DGKD RIOK1 MON1B DLAT PAFAH1B2 RRP9 MRPS34 FADS1 NOLC1 E2F5 UQCC4 BTG1 CIAO3 MST1R PTPN2 CCDC86 TSR1 TSR3 TPBG PCF11 RELT HOXD13 DPM2 HARS1 EMG1 CFAP61 SNX19 RHEX GTPBP8 GFUS TELO2 SYVN1 ABCC4 FITM2 TNFRSF1A SLIT2 CDK2AP2 SH3GL1 CBL DDX31 MED19 SOX9 RIPK2 ENTR1 CCDC82 REXO2 CREM CACNA1I MRPS30 HMBS GPATCH4 PGS1 TAP2 ZFP41 PPP1R9B NFRKB APLP2 PMAIP1 DCUN1D5 RMND5B C2CD2L NDUFAF2 RALA MTFR1 WDR5 PPP1R14B POLR1H CLPTM1L HSPA9 STAMBPL1 HGS CDH22 PYCR1 GBA2 NDUFAB1 HSF1 PHYKPL TRIM8 PRRC2A DDX41 KIAA0753 POLR3E HSPA5 LRTOMT TCF7L2 MRPS2 CASKIN2 SSR2 PSMG1 SUPV3L1 RNF169 CAMTA2 ARRB2 SF3B2 UVRAG TAF4B TPI1 POLR2G PRPF19 GTPBP2 TMEM41B SH2B1 PLPP2 SSRP1 SLC38A9 RNF126 CORO1B ZFAND1 NFKBIL1 SEMA3C ASB6 SCMH1 PAGE2B UCHL3 DDX21 ACAT1 STK26 TBL1X RNF44 DGKZ NR2F6 SLC4A2 PDXK RRP12 RNF214 FCHSD2 INPPL1 TRAPPC4 NKAPD1 MSANTD2 MEPCE LIG4 PLCB3 C1QBP SH3RF1 SLC25A22 MTMR6 NFIL3 DUSP7 SPCS2 HYLS1 TMEM258 RCL1 SPX DPAGT1 FBXO41 THAP12 MRPS22 PUS3 SDHD MYBBP1A TWF2 CLP1 PMPCA MAK16 INTS5 DYRK3 UBALD1 UTP14A WDR35 ATP5PF ESPNL SLC52A2 NLGN2 DDX10 TUFM MRRF RNF41 SLC25A34 TMEM126A THG1L CACNB1 ZDHHC5 TRAP1 CTSC TENT2 GAS2 RPL35 LAMTOR1 TIAL1 CDK7 GABPB1 ROBO3 DNAH14 NFIB EEF1G RAPGEF3 CLPP DEAF1 MTO1 SETD4 CFL1 IBA57 MUS81 AMIGO3 IFRD2 UBXN1 TATDN1 SLC35H1 EXOSC8 RIN1 SFXN4 ZNRD2 BMAL1 GFM2 PPP2R5B MAP2K5 H1-10 MRPL16 KRABD4 RAD9A PTPRH B3GAT3 COX15 MGAT4B FUOM RSAD1 YIF1A ABCB7 SLC31A1 PRPSAP1 COMMD5 DPH7 NOP16 SAAL1 ATF3 KMT5B COX8A TIMM10 JRK ATP5PD HSPBAP1 CEBPG MAP2K7 ESRRA ZNF202 LETMD1 MSH3 LZTFL1 XPO6 COX7B AZI2 RNF26 ENG SLC48A1 CAMK2N2 HBE1 TMEM132A PPP1CA AKNA RPF2 FBXL19 TGFB2 CRYM FOXD1 PTPDC1 HDAC7 PEX16 DPM1 PROSER1

Column: Data_Sheet_2.XLSX-RXRg-GENE
Caption: Click here for additional data file
Genes (428): PLD2 ARL8A BCR CHKA GDF15 GYPC SGSH GNG7 STPG1 ACVR1C OSBPL2 ZIC1 FAXDC2 SDSL ADCY6 TGDS DDR2 SGSM3 SLC35A1 VPS8 OSBPL6 ACP5 MARCKSL1 LGALS3 MIMS2 ZSCAN25 PPARA CRBN SAT2 BFAR STAG2 RAP2B BIN3 SESTD1 AP1S2 NBL1 GPRC5B LONP2 SLC35F6 ZNF654 MZF1 TRAF3IP2 RNF207 MAN2C1 EDNRB SIPA1L2 CCNL1 PARN HIBADH FUNDC1 FGD4 LARP6 PPFIBP2 SMIM29 KRCC1 MAP2 FGD1 PDLIM4 FAHD2A SLC16A4 CREG1 TRIM9 USP27X DZIP1 ACADS GHR PEX6 ZRSR2 ATOSA ARNT2 FOXO1 DHCR7 RAB4B FHL1 PARP16 VPS45 USP9X PITPNA GPNMB WARS1 SNTB1 ALG12 SACK1H FBXO25 UBR3 IGF2R ROPN1B TYR TSPAN13 FARP1 SNX19 SETD9 QDPR GGA1 MICAL3 IFT172 FAM78A HNRNPA2B1 GPM6B ARSD CNKSR3 ARIH1 GCAT SHFL PIGX ZBTB4 PIM3 GAS1 TMLHE RIMOC1 ZNF608 CST3 CD302 BBS1 IL34 CLMN PEX10 PLOD3 CCPG1 WDR27 CTSF KLHDC10 PELI3 CHPF2 GFM1 PARP10 EOGT MIMS1 GRAMD2B TUFT1 PTGFRN PILRB MLPH QTRT1 ZFTRAF1 CCDC22 CUEDC2 TRIB1 PLXNB2 FYRD1 CMBL SARM1 SLC37A3 OTUD5 SOX10 ACSL1 SLC25A6 ST6GALNAC3 TPD52L1 RNF130 NEURL4 NUPR1 ADAM15 TESK2 FADS3 C5orf22 GLB1L2 ETV5 TBC1D4 UBN2 MSRB2 VWA8 C10orf90 FBXO7 PI15 MRI1 ARAF TRIM2 CPQ BEST1 GALNT3 BCKDHA PLP1 DNAJC16 ALDH1L2 TANGO2 CARMIL1 DOP1A RTL6 ACADVL ADPRM ZNF398 CCNL2 PGM1 NAPEPLD NIPSNAP1 PIR PRKAB2 ST7 NRBP2 ST3GAL5 CHL1 METTL18 HSPB8 DUSP4 SLC33A1 LAMA4 MAN2A2 SIAE MRS2 OSBPL1A FARP2 FABP7 TOM1L2 MLYCD XBP1 OBSL1 SH3TC1 PHGDH ADCY9 ECI1 GFPT1 DSTYK CYB5D2 NECAB3 HMCN1 SEMA6D CEMIP CBS ZNF70 ST6GALNAC2 CLCN5 GORASP2 PECR GAS7 RIPK4 RRAGC APOO EMILIN3 MFAP3L PDXDC1 GGT7 LYST SH3YL1 RFX1 GAA TMTC1 IGSF8 STXBP1 MITF PIP4P2 TFDP2 SESN3 ERO1B OSTM1 MANSC1 MTERF2 GSPT2 PCK2 ACSS1 TNIK MYO5A ITGA9 ABCB5 SIMC1 GAB2 ROPN1 CREB5 MTHFR VAT1 LRATD2 INSR PYGB TBC1D20 BLTP3A ZKSCAN1 EIF3D OFD1 DCT ZNF512B ATP6V1E1 MAP2K5 SRM CTNS MAN2B1 HRK ZNF706 TRAK2 PBRM1 TRIB2 BAHCC1 MCCC1 HPS4 IGSF11 PES1 FAM114A1 MOCOS SLC43A1 CARD11 KIDINS220 AGPAT3 P2RX7 HOOK2 EPHX1 TBC1D10A CYB5R1 TFAP2A DHRSX PREPL MFSD6 TCTA METRN ABHD17C CTTNBP2 RXRG GCDH IL17RA USF3 PDK3 ARID5B RNF157 HDAC6 ATM FYTTD1 SDCBP ELMO2 ZSCAN21 ALDH1A1 ADD3 FOXN3 MLANA ATXN10 GALNS EIF3L PI4KA ARHGAP42 PORCN TDRD7 COPG1 GREB1 C1RL TRMT2A PMPCB BACE2 ABCC1 RABEP1 INPP5F MBLAC2 TRPM1 DIP2C SNX10 MOSPD2 MAFB SOX6 ZNF567 CSGALNACT1 RNF43 PARP9 SNX30 ZCCHC3 BST2 YPEL2 CPNE8 A4GALT SIN3B TBC1D7 ZNF106 TMEM140 CCS SGK1 BNC2 TNFRSF19 ANKRD54 DAAM2 STRADB PIK3CB PFKM TSPO COPB2 ATP1A1 TBC1D3F TTLL1 GNG2 GRB10 PLEKHH1 HOXC10 PARP6 SLC25A11 DET1 FZD7 DVL2 BRD1 MNT ZNF426 CD200 RNF115 SPSB1 SERPINF1 DAB2 AFF3 BORCS5 PCTP PTPRM KCTD15 EPHA3 GDPD5 SPATA20 FBXL7 TULP4 ETFB ST3GAL6 SLC6A8 TRIM47 PLXNB3 GNPTAB FRMD4B MTERF4 TBC1D8 MGRN1 CHST6 HDDC3 ELOVL2 PABPC1L PGAP1 N4BP2L2 DCAF10 MPI FAM219B LZTS1 SLC35D2 PPDPF ZFX ECH1 ZZEF1 EEFSEC ADGRG1 ABCA5 TPP1
